Gene lists read by software from the paper's tables and supplementary files (Rummagene). Names were converted to human gene symbols, whatever the organism studied; row order is not kept.

Genes (28): ASH1L DOT1L EHMT1 EHMT2 EZH1 EZH2 KMT2A KMT2B KMT2C KMT2D KMT2E KMT5A KMT5B KMT5C NSD1 PRDM2 PRDM9 SETD1A SETD1B SETD2 SETD7 SETDB1 SETDB2 SMYD1 SMYD2 SMYD3 SUV39H1 SUV39H2
Column: elx001.nxml--KMT_1
Caption: (KDMs) [8–10], which were discovered to take key roles in gene expression (Figure 1B, **Table 1**)  Deregulation of the epigenetic network of histone methyltransferases and demethylases and deregulation in cancerLSD1LSD2JHDM1AJHDM1BJARID1AJARID1B, FBXLJARID1CJARID1DJMJD9, NO66JMJD1A, JHDM2AJMJD1BTRIP8JMJD2A, JHDM3AJMJD2BJMJD2C, GASC1JMJD2DJMJD2EJHDM1DJHDM1FJHDM1EJMJD10, MINAUTXJMJD3JHDM1A, FBXL11JHDM1B, FBXL10JMJD5

Genes (31): ASH1L DOT1L EHMT1 EHMT2 EZH1 EZH2 KMT2A KMT2B KMT2C KMT2D KMT2E KMT5A KMT5B KMT5C NSD1 NSD2 NSD3 PRDM2 PRDM9 SETD1A SETD1B SETD2 SETD7 SETDB1 SETDB2 SETMAR SMYD1 SMYD2 SMYD3 SUV39H1 SUV39H2
Column: elx001.nxml--SYMBOL

Genes (19): DOT1L EHMT2 EZH2 KMT2A KMT2C KMT2E KMT5A KMT5B NSD1 NSD3 PRDM2 PRDM9 SETD2 SETDB1 SETDB2 SETMAR SMYD1 SMYD2 SMYD3
Column: elx001.nxml--ALIASES

Genes (23): JMJD1C KDM1A KDM1B KDM2A KDM2B KDM3A KDM3B KDM4A KDM4B KDM4C KDM4D KDM4E KDM5A KDM5B KDM5C KDM5D KDM6A KDM6B KDM7A KDM8 PHF2 PHF8 UTY
Column: elx001.nxml--KDM_1

Genes (25): JMJD1C KDM1A KDM1B KDM2A KDM2B KDM3A KDM3B KDM4A KDM4B KDM4C KDM4D KDM4E KDM5A KDM5B KDM5C KDM5D KDM6A KDM6B KDM7A KDM8 PHF2 PHF8 RIOX1 RIOX2 UTY
Column: elx001.nxml--SYMBOL_1

Genes (17): JMJD1C KDM1A KDM1B KDM2A KDM2B KDM3B KDM4B KDM4D KDM4E KDM5C KDM5D KDM6A KDM6B KDM7A KDM8 PHF2 PHF8
Column: elx001.nxml--ALIASES_1

Paper: PMC5860014
